Paper: PMC10326017
Gene lists read by software from the paper's tables and supplementary files (Rummagene). Names were converted to human gene symbols, whatever the organism studied; row order is not kept.

Column: 41467_2023_39644_MOESM1_ESM.pdf-4-gene
Caption: We first estimated the CN genotype for each Y chromosome palindrome in **1**  Supplementary Information
Genes (19): UTY DDX3Y TBL1Y BPY2 VCY RPS4Y1 AMELY PCDH11Y SRY DAZ1 TMSB4Y TGIF2LY ZFY KDM5D USP9Y NLGN4Y RBMY1A1 EIF1AY RPS4Y2

Column: 41467_2023_39644_MOESM1_ESM.pdf-4-Gametolog
Caption: We first estimated the CN genotype for each Y chromosome palindrome in **1**  Supplementary Information
Genes (17): TMSB4X SOX3 DDX3X VCX ZFX KDM6A PCDH11X AMELX TXLNG USP9X EIF1AX TBL1X KDM5C NLGN4X RPS4X RBMX PRKX
